Paper: PMC12161465
Source: Rummagene, which extracts columns of genes from supplementary tables. Genes are given as human symbols even where the study used another organism, and not in the table's order.

Column: MOL2-19-1797-s001.xlsx-SNVs-indels-TABLE_S2_Gene_content_of_the_TSO500_and_OncoDEEP_assays_for_analysis_of_SNVs-indels_gene_fusions_splice_variants_and_amplifications
Genes (638): ABL1 ABL2 ABRAXAS1 ACVR1 ACVR1B ADARB2 ADGRA2 AGO1 AGO2 AJUBA AKT1 AKT2 AKT3 ALB ALK ALOX12B AMER1 ANKRD11 ANKRD26 APC APLNR AR ARAF ARFRP1 ARHGAP35 ARID1A ARID1B ARID2 ARID5B ASXL1 ASXL2 ATM ATR ATRX ATXN7 AURKA AURKB AXIN1 AXIN2 AXL B2M BABAM1 BAP1 BARD1 BBC3 BCL10 BCL2 BCL2L1 BCL2L11 BCL2L2 BCL6 BCOR BCORL1 BCR BIRC3 BLM BMPR1A BRAF BRCA1 BRCA2 BRD4 BRIP1 BTG1 BTG2 BTK CALR CARD11 CARM1 CASP8 CBFB CBL CCN6 CCNB3 CCND1 CCND2 CCND3 CCNE1 CCNQ CD274 CD276 CD70 CD74 CD79A CD79B CDC42 CDC73 CDH1 CDH4 CDK12 CDK4 CDK6 CDK7 CDK8 CDKN1A CDKN1B CDKN2A CDKN2B CDKN2C CEBPA CENPA CHD2 CHD4 CHEK1 CHEK2 CIC CMTR2 CNTN4 COP1 CREBBP CRKL CRLF2 CSDE1 CSF1R CSF3R CSNK1A1 CTCF CTLA4 CTNNA1 CTNNB1 CTR9 CUL3 CUL4A CUX1 CXCR4 CYLD CYP17A1 CYP19A1 CYP2C19 CYP2D6 CYSLTR2 DAXX DCUN1D1 DDR1 DDR2 DDX41 DHX15 DICER1 DIS3 DNAJB1 DNMT1 DNMT3A DNMT3B DOT1L DPYD DROSHA DUSP4 E2F3 EED EGFL7 EGFR EIF1AX EIF4A2 EIF4E ELF3 ELOC EML4 EMSY EP300 EPAS1 EPCAM EPHA3 EPHA5 EPHA7 EPHB1 EPHB4 ERBB2 ERBB3 ERBB4 ERCC1 ERCC2 ERCC3 ERCC4 ERCC5 ERF ERG ERRFI1 ESR1 ETAA1 ETS1 ETV1 ETV4 ETV5 ETV6 EWSR1 EZH1 EZH2 EZR FANCA FANCC FANCD2 FANCE FANCF FANCG FANCI FANCL FAS FAT1 FBXW7 FGF1 FGF10 FGF12 FGF14 FGF19 FGF2 FGF23 FGF3 FGF4 FGF5 FGF6 FGF7 FGF8 FGF9 FGFR1 FGFR2 FGFR3 FGFR4 FH FLCN FLI1 FLT1 FLT3 FLT4 FOXA1 FOXF1 FOXL2 FOXO1 FOXP1 FRS2 FUBP1 FYN GAB1 GAB2 GABRA6 GATA1 GATA2 GATA3 GATA4 GATA6 GEN1 GID4 GLI1 GNA11 GNA13 GNAQ GNAS GNB1 GPS2 GREM1 GRIN2A GRM3 GSK3B H1-2 H2BC5 H3-3A H3-3B H3-4 H3-5 H3C1 H3C10 H3C11 H3C12 H3C13 H3C14 H3C15 H3C2 H3C3 H3C4 H3C6 H3C7 H3C8 HDAC1 HGF HLA-A HLA-B HLA-C HNF1A HNRNPK HOXB13 HRAS HSD3B1 HSP90AA1 ICOSLG ID3 IDH1 IDH2 IFNGR1 IGF1 IGF1R IGF2 IKBKE IKZF1 IL10 IL7R INHA INHBA INPP4A INPP4B INPPL1 INSR IRF2 IRF4 IRS1 IRS2 JAK1 JAK2 JAK3 JUN KAT6A KBTBD4 KDM5A KDM5C KDM6A KDR KEAP1 KEL KIF5B KIT KLF4 KLF5 KLHL6 KMT2A KMT2B KMT2C KMT2D KMT5A KNSTRN KRAS LAMP1 LATS1 LATS2 LMO1 LRP1B LTK LYN LZTR1 MAD2L2 MAGI2 MALT1 MAP2K1 MAP2K2 MAP2K4 MAP3K1 MAP3K13 MAP3K14 MAP3K4 MAPK1 MAPK3 MAPKAP1 MAX MCL1 MDC1 MDM2 MDM4 MED12 MEF2B MEN1 MET MGA MITF MLH1 MLLT1 MLLT3 MPL MRE11 MSH2 MSH3 MSH6 MSI1 MSI2 MST1 MST1R MTAP MTOR MUTYH MYB MYC MYCL MYCN MYD88 MYOD1 NAB2 NADK NBN NCOA3 NCOR1 NEGR1 NF1 NF2 NFE2L2 NFKBIA NKX2-1 NKX3-1 NOTCH1 NOTCH2 NOTCH3 NOTCH4 NPM1 NRAS NRG1 NSD1 NSD2 NSD3 NT5C2 NTHL1 NTRK1 NTRK2 NTRK3 NUF2 NUP93 NUTM1 OPCML P2RY8 PAK1 PAK3 PAK5 PALB2 PARP1 PARP2 PARP3 PAX3 PAX5 PAX7 PAX8 PBRM1 PDCD1 PDCD1LG2 PDGFRA PDGFRB PDK1 PDPK1 PGBD5 PGR PHF6 PHOX2B PIGA PIK3C2B PIK3C2G PIK3C3 PIK3CA PIK3CB PIK3CD PIK3CG PIK3R1 PIK3R2 PIK3R3 PIM1 PLCG2 PLK2 PMAIP1 PMS1 PMS2 PNRC1 POLD1 POLE POT1 PPARG PPM1D PPP2R1A PPP2R2A PPP4R2 PPP6C PRDM1 PRDM14 PREX2 PRKAR1A PRKCI PRKD1 PRKDC PRKN PRSS8 PTCH1 PTEN PTP4A1 PTPN11 PTPRD PTPRN2 PTPRS PTPRT QKI RAB35 RAC1 RAC2 RAD21 RAD50 RAD51 RAD51B RAD51C RAD51D RAD52 RAD54L RAF1 RANBP2 RARA RASA1 RB1 RBM10 RECQL RECQL4 REL REST RET RHEB RHOA RICTOR RIT1 RNF43 ROS1 RPS6KA4 RPS6KB1 RPS6KB2 RPTOR RRAGC RRAS RRAS2 RSPO2 RTEL1 RUNX1 RUNX1T1 RXRA RYBP SCG5 SDC4 SDHA SDHAF2 SDHB SDHC SDHD SERPINB3 SERPINB4 SESN1 SESN2 SESN3 SETBP1 SETD2 SETDB1 SF3B1 SGK1 SH2B3 SH2D1A SHOC2 SHQ1 SLC34A2 SLFN11 SLIT2 SLX4 SMAD2 SMAD3 SMAD4 SMARCA2 SMARCA4 SMARCB1 SMARCD1 SMARCE1 SMC1A SMC3 SMO SMYD3 SNCAIP SNTG2 SOCS1 SOS1 SOX10 SOX17 SOX2 SOX9 SPEN SPOP SPRED1 SPRTN SPTA1 SRC SRSF2 STAG1 STAG2 STAT3 STAT4 STAT5A STAT5B STK11 STK40 SUFU SUZ12 SYK TAF1 TAP1 TAP2 TBX3 TCF3 TCF7L2 TEK TENT5C TERT TET1 TET2 TFE3 TFRC TGFBR1 TGFBR2 TIPARP TMEM127 TMPRSS2 TNFAIP3 TNFRSF14 TOP1 TOP2A TP53 TP53BP1 TP63 TPMT TRAF2 TRAF7 TRIP13 TSC1 TSC2 TSHR TYRO3 U2AF1 UGT1A1 UPF1 USP8 VEGFA VHL VTCN1 WHR1 WT1 WWTR1 XIAP XPO1 XRCC2 YAP1 YES1 ZBTB2 ZBTB7A ZFHX3 ZNF217 ZNF703 ZNRF3 ZRSR2

Column: MOL2-19-1797-s001.xlsx-Gene_fusions-Unnamed_0
Genes (53): ABL1 AKT3 ALK AR AXL BCL2 BRAF BRCA1 BRCA2 CDK4 EGFR EML4 ERBB2 ERG ESR1 ETS1 ETV1 ETV4 ETV5 FGFR1 FGFR2 FGFR3 FGFR4 FLI1 FLT1 FLT3 JAK2 KDR KIF5B KIT KMT2A MET MLLT3 MSH2 MYC NOTCH1 NOTCH2 NOTCH3 NRG1 NTRK1 NTRK2 NTRK3 PAX3 PAX7 PDGFRA PDGFRB PIK3CA PPARG RAF1 RET ROS1 RPS6KB1 TMPRSS2

Column: MOL2-19-1797-s001.xlsx-Splice_variants-Unnamed_0
Genes (9): AR BRCA1 BRCA2 EGFR ERBB2 MET PALB2 PTEN RB1

Column: MOL2-19-1797-s001.xlsx-Amplifications-Unnamed_0
Genes (637): ABL1 ABL2 ABRAXAS1 ACVR1 ACVR1B ADARB2 ADGRA2 AGO1 AGO2 AJUBA AKT1 AKT2 AKT3 ALB ALK ALOX12B AMER1 ANKRD11 ANKRD26 APC APLNR AR ARAF ARFRP1 ARHGAP35 ARID1A ARID1B ARID2 ARID5B ASXL1 ASXL2 ATM ATR ATRX ATXN7 AURKA AURKB AXIN1 AXIN2 AXL B2M BABAM1 BAP1 BARD1 BBC3 BCL10 BCL2 BCL2L1 BCL2L11 BCL2L2 BCL6 BCOR BCORL1 BCR BIRC3 BLM BMPR1A BRAF BRCA1 BRCA2 BRD4 BRIP1 BTG1 BTG2 BTK CALR CARD11 CARM1 CASP8 CBFB CBL CCN6 CCNB3 CCND1 CCND2 CCND3 CCNE1 CCNQ CD274 CD276 CD70 CD74 CD79A CD79B CDC42 CDC73 CDH1 CDH4 CDK12 CDK4 CDK6 CDK7 CDK8 CDKN1A CDKN1B CDKN2A CDKN2B CDKN2C CEBPA CENPA CHD2 CHD4 CHEK1 CHEK2 CIC CMTR2 CNTN4 COP1 CREBBP CRKL CRLF2 CSDE1 CSF1R CSF3R CSNK1A1 CTCF CTLA4 CTNNA1 CTNNB1 CTR9 CUL3 CUL4A CUX1 CXCR4 CYLD CYP17A1 CYP19A1 CYP2C19 CYP2D6 CYSLTR2 DAXX DCUN1D1 DDR1 DDR2 DDX41 DHX15 DICER1 DIS3 DNAJB1 DNMT1 DNMT3A DNMT3B DOT1L DPYD DROSHA DUSP4 E2F3 EED EGFL7 EGFR EIF1AX EIF4A2 EIF4E ELF3 ELOC EML4 EMSY EP300 EPAS1 EPCAM EPHA3 EPHA5 EPHA7 EPHB1 EPHB4 ERBB2 ERBB3 ERBB4 ERCC1 ERCC2 ERCC3 ERCC4 ERCC5 ERF ERG ERRFI1 ESR1 ETAA1 ETS1 ETV1 ETV4 ETV5 ETV6 EWSR1 EZH1 EZH2 EZR FANCA FANCC FANCD2 FANCE FANCF FANCG FANCI FANCL FAS FAT1 FBXW7 FGF1 FGF10 FGF12 FGF14 FGF19 FGF2 FGF23 FGF3 FGF4 FGF5 FGF6 FGF7 FGF8 FGF9 FGFR1 FGFR2 FGFR3 FGFR4 FH FLCN FLI1 FLT1 FLT3 FLT4 FOXA1 FOXF1 FOXL2 FOXO1 FOXP1 FRS2 FUBP1 FYN GAB1 GAB2 GABRA6 GATA1 GATA2 GATA3 GATA4 GATA6 GEN1 GID4 GLI1 GNA11 GNA13 GNAQ GNAS GNB1 GPS2 GREM1 GRIN2A GRM3 GSK3B H1-2 H2BC5 H3-3A H3-3B H3-4 H3-5 H3C1 H3C10 H3C11 H3C12 H3C13 H3C14 H3C15 H3C2 H3C3 H3C4 H3C6 H3C7 H3C8 HDAC1 HGF HLA-A HLA-B HLA-C HNF1A HNRNPK HOXB13 HRAS HSD3B1 HSP90AA1 ICOSLG ID3 IDH1 IDH2 IFNGR1 IGF1 IGF1R IGF2 IKBKE IKZF1 IL10 IL7R INHA INHBA INPP4A INPP4B INPPL1 INSR IRF2 IRF4 IRS1 IRS2 JAK1 JAK2 JAK3 JUN KAT6A KBTBD4 KDM5A KDM5C KDM6A KDR KEAP1 KEL KIF5B KIT KLF4 KLF5 KLHL6 KMT2A KMT2B KMT2C KMT2D KMT5A KNSTRN KRAS LAMP1 LATS1 LATS2 LMO1 LRP1B LTK LYN LZTR1 MAD2L2 MAGI2 MALT1 MAP2K1 MAP2K2 MAP2K4 MAP3K1 MAP3K13 MAP3K14 MAP3K4 MAPK1 MAPK3 MAPKAP1 MAX MCL1 MDC1 MDM2 MDM4 MED12 MEF2B MEN1 MET MGA MITF MLH1 MLLT1 MLLT3 MPL MRE11 MSH2 MSH3 MSH6 MSI1 MSI2 MST1 MST1R MTAP MTOR MUTYH MYB MYC MYCL MYCN MYD88 MYOD1 NAB2 NADK NBN NCOA3 NCOR1 NEGR1 NF1 NF2 NFE2L2 NFKBIA NKX2-1 NKX3-1 NOTCH1 NOTCH2 NOTCH3 NOTCH4 NPM1 NRAS NRG1 NSD1 NSD2 NSD3 NT5C2 NTHL1 NTRK1 NTRK2 NTRK3 NUF2 NUP93 NUTM1 OPCML P2RY8 PAK1 PAK3 PAK5 PALB2 PARP1 PARP2 PARP3 PAX3 PAX5 PAX7 PAX8 PBRM1 PDCD1LG2 PDGFRA PDGFRB PDK1 PDPK1 PGBD5 PGR PHF6 PHOX2B PIGA PIK3C2B PIK3C2G PIK3C3 PIK3CA PIK3CB PIK3CD PIK3CG PIK3R1 PIK3R2 PIK3R3 PIM1 PLCG2 PLK2 PMAIP1 PMS1 PMS2 PNRC1 POLD1 POLE POT1 PPARG PPM1D PPP2R1A PPP2R2A PPP4R2 PPP6C PRDM1 PRDM14 PREX2 PRKAR1A PRKCI PRKD1 PRKDC PRKN PRSS8 PTCH1 PTEN PTP4A1 PTPN11 PTPRD PTPRN2 PTPRS PTPRT QKI RAB35 RAC1 RAC2 RAD21 RAD50 RAD51 RAD51B RAD51C RAD51D RAD52 RAD54L RAF1 RANBP2 RARA RASA1 RB1 RBM10 RECQL RECQL4 REL REST RET RHEB RHOA RICTOR RIT1 RNF43 ROS1 RPS6KA4 RPS6KB1 RPS6KB2 RPTOR RRAGC RRAS RRAS2 RSPO2 RTEL1 RUNX1 RUNX1T1 RXRA RYBP SCG5 SDC4 SDHA SDHAF2 SDHB SDHC SDHD SERPINB3 SERPINB4 SESN1 SESN2 SESN3 SETBP1 SETD2 SETDB1 SF3B1 SGK1 SH2B3 SH2D1A SHOC2 SHQ1 SLC34A2 SLFN11 SLIT2 SLX4 SMAD2 SMAD3 SMAD4 SMARCA2 SMARCA4 SMARCB1 SMARCD1 SMARCE1 SMC1A SMC3 SMO SMYD3 SNCAIP SNTG2 SOCS1 SOS1 SOX10 SOX17 SOX2 SOX9 SPEN SPOP SPRED1 SPRTN SPTA1 SRC SRSF2 STAG1 STAG2 STAT3 STAT4 STAT5A STAT5B STK11 STK40 SUFU SUZ12 SYK TAF1 TAP1 TAP2 TBX3 TCF3 TCF7L2 TEK TENT5C TERT TET1 TET2 TFE3 TFRC TGFBR1 TGFBR2 TIPARP TMEM127 TMPRSS2 TNFAIP3 TNFRSF14 TOP1 TOP2A TP53 TP53BP1 TP63 TPMT TRAF2 TRAF7 TRIP13 TSC1 TSC2 TSHR TYRO3 U2AF1 UGT1A1 UPF1 USP8 VEGFA VHL VTCN1 WHR1 WT1 WWTR1 XIAP XPO1 XRCC2 YAP1 YES1 ZBTB2 ZBTB7A ZFHX3 ZNF217 ZNF703 ZNRF3 ZRSR2
